Gene lists read by software from the paper's tables and supplementary files (Rummagene). Names were converted to human gene symbols, whatever the organism studied; row order is not kept.

Genes (5): ACTB, GAPDH, HPRT1, RPL13A, TBP
Column: 1471-2407-9-49.nxml--Gene_symbol; 1471-2407-9-49.nxml--Reference_gene
Caption: of its production and is consistent with the correlation between tumour hypoxia and angiogenesis [**3**]  Alterations (P values) in gene expression level of PGK1 by different reference genes' normalizationsTBP and HPRT1TBPHPRT1RPL13AGAPDH18SACTB

Paper: PMC2644316
